Paper: PMC7882677
Source: Rummagene, which extracts columns of genes from supplementary tables. Genes are given as human symbols even where the study used another organism, and not in the table's order.

Column: Table_1.docx-0-Alzheimer_s_disease_Frontotemporal_dementia_vascular_dementia_and_inherited_vasculopathy-related_genes_n_127
Caption: part of a panel of 200 neurodegenerative disease-related genes (full list of genes in **Supplementary Table 1**)  Click here for additional data file
Genes (21): ABCA7, ACMSD, ASPA, CD33, CTC1, DGKQ, DYRK1A, ERCC8, GAK, GFAP, IL23R, KANSL1, MRPL38, NSF, OPTN, PTK2B, RAB7B, SNCA, TARDBP, TRIP4, USP25

Column: Table_1.docx-0-Alzheimer_s_disease_Frontotemporal_dementia_vascular_dementia_and_inherited_vasculopathy-related_genes_n_127_1
Caption: part of a panel of 200 neurodegenerative disease-related genes (full list of genes in **Supplementary Table 1**)  Click here for additional data file
Genes (19): ABCD1, CELF1, CSF1R, DLG2, DYSF, EPHA4, GBA1, GLA, INPP5D, KCTD2, MS4A4A, NUCKS1, RAB38, RAI1, SERPINE1, SPPL2B, TBK1, TYROBP, VPS13C

Column: Table_1.docx-0-Alzheimer_s_disease_Frontotemporal_dementia_vascular_dementia_and_inherited_vasculopathy-related_genes_n_127_2
Caption: part of a panel of 200 neurodegenerative disease-related genes (full list of genes in **Supplementary Table 1**)  Click here for additional data file
Genes (21): ACE, ATP13A2, AUH, CHCHD10, CYP11B2, DNAJC13, ECHDC3, FBF1, GCH1, GRN, L2HGDH, LAMC2, MTHFR, PAXIP1, PRKN, REST, RIT2, SREBF1, TMEM106B, UNC5C, VPS35

Column: Table_1.docx-0-Alzheimer_s_disease_Frontotemporal_dementia_vascular_dementia_and_inherited_vasculopathy-related_genes_n_127_3
Caption: part of a panel of 200 neurodegenerative disease-related genes (full list of genes in **Supplementary Table 1**)  Click here for additional data file
Genes (20): ACOX1, ATXN2, BCKDK, CHMP2B, CYP19A1, DNAJC5, EIF2B1, FGB, GPNMB, GSK3B, LAMP3, LMNB1, NCAM2, PARK7, PICALM, RIN3, SCARB2, STBD1, TOMM40, UPP2

Column: Table_1.docx-0-Alzheimer_s_disease_Frontotemporal_dementia_vascular_dementia_and_inherited_vasculopathy-related_genes_n_127_4
Caption: part of a panel of 200 neurodegenerative disease-related genes (full list of genes in **Supplementary Table 1**)  Click here for additional data file
Genes (20): ADAM10, BIN1, BST1, CHRNA9, CYP27A1, DNAJC6, EIF2B2, FERMT2, GUCY1A1, HEXA, LRRK2, LRRTM3, NEDD9, PINK1, PLP1, RUNX1, SIPA1L2, STK39, TP63, VCP

Column: Table_1.docx-0-Alzheimer_s_disease_Frontotemporal_dementia_vascular_dementia_and_inherited_vasculopathy-related_genes_n_127_5
Caption: part of a panel of 200 neurodegenerative disease-related genes (full list of genes in **Supplementary Table 1**)  Click here for additional data file
Genes (19): APOC1, CCDC62, CLU, EIF2B3, EIF4G1, EMSY, FUS, HIP1R, HLA-DRA, MADD, MC1R, NLRP3, PLD3, PLEKHM1, SIRT2, SLC2A13, STX1B, TRIM47, WBP2

Column: Table_1.docx-0-Alzheimer_s_disease_Frontotemporal_dementia_vascular_dementia_and_inherited_vasculopathy-related_genes_n_127_6
Caption: part of a panel of 200 neurodegenerative disease-related genes (full list of genes in **Supplementary Table 1**)  Click here for additional data file
Genes (19): APOE, CHCHD2, CNTNAP2, CYP2J2, EIF2B4, FAM186A, GAB2, HLA-DRA, HLA-DRB1, MAN2B1, MCCC1, NME8, PM20D1, PRNP, SLC17A5, SLC41A1, SYT11, TRIM65, ZCWPW1

Column: Table_1.docx-0-Alzheimer_s_disease_Frontotemporal_dementia_vascular_dementia_and_inherited_vasculopathy-related_genes_n_127_7
Caption: part of a panel of 200 neurodegenerative disease-related genes (full list of genes in **Supplementary Table 1**)  Click here for additional data file
Genes (18): APP, CALHM1, COL4A2, COQ2, DARS2, EIF2B5, FAM47E, GALC, HLA-DRB5, INPP5F, MAPT, NOTCH3, PSAP, RAB25, SLC2A14, SLC45A3, TMEM163, TREM2

Column: Table_1.docx-0-Alzheimer_s_disease_Frontotemporal_dementia_vascular_dementia_and_inherited_vasculopathy-related_genes_n_127_8
Caption: part of a panel of 200 neurodegenerative disease-related genes (full list of genes in **Supplementary Table 1**)  Click here for additional data file
Genes (19): ARSA, CASS4, COL4A1, CRAT, DNMT1, EPHA1, FBXO7, GBE1, HS3ST1, ITGA8, MEF2C, MMP16, NXPH1, PSEN1, RAB7A, SLC7A4, SORL1, TMEM175, TREX1

Column: Table_1.docx-0-Alzheimer_s_disease_Frontotemporal_dementia_vascular_dementia_and_inherited_vasculopathy-related_genes_n_127_9
Caption: part of a panel of 200 neurodegenerative disease-related genes (full list of genes in **Supplementary Table 1**)  Click here for additional data file
Genes (19): ARID5B, CD2AP, CR1, DDRGK1, DSG2, ERCC6, FGF20, GCDH, HTRA1, ITPKB, MLC1, NMD3, NYAP1, PSEN2, RAB29, SMPD1, SQSTM1, TMEM229B, TYMP
